Gene lists read by software from the paper's tables and supplementary files (Rummagene). Names were converted to human gene symbols, whatever the organism studied; row order is not kept.

Genes (316): ACBD4, ADAMTS10, ADCY9, ADISSP, ADM2, AGO1, AGRN, ALDH3A1, ANKRD13B, APOC4, AQP2, ARAP1, ARF3, ARHGEF1, ASIC1, ATP1B2, ATP5MF, ATXN2, ATXN7L1, AZGP1, B4GALT1, BCAS1, BCL2L1, BCL9L, BRD4, C1QB, C1QTNF1, C3orf22, C5AR1, CADM3, CALB2, CBX7, CCL21, CDC42EP4, CDKN1A, CDSN, CEMP1, CFL1, CNIH2, COL20A1, COL5A3, COX6B1, CPLX2, CPLX4, CRABP1, CSAG1, CST1, CST2, CYB561D1, CYB5R3, CYP2W1, DAGLA, DCAF16, DCANP1, DCX, DDA1, DDX39B, DLX3, DNAJB5, DNAJC8, EFNA2, EIF4EBP1, EIF5A, ELAVL3, ELN, ENDOV, ENTPD2, EPHA8, ESAM, ETNK2, FADS2, FAM107A, FAM177B, FAM219A, FAM222B, FAM234A, FASN, FBRS, FBXO46, FCER2, FLOT1, FNDC10, FOXH1, FOXI1, FOXN4, FOXO6, FOXP4, FXYD7, FZD8, GAST, GATA5, GIT1, GJB4, GJD3, GLIPR2, GLIS2, GP6, GPX3, GYPC, H2BC18, HAPLN4, HCLS1, HDGFL1, HIVEP3, HOXC4, HSD17B14, HSPB6, HSPG2, HVCN1, HYOU1, IFI30, IGFBP5, IGLON5, IL12RB1, IL17REL, IL23A, IQSEC2, ISY1-RAB43, KCNAB2, KCNC3, KCNE5, KCNIP2, KCNJ12, KCNQ4, KCTD2, KIAA1217, KIF21B, KLF16, KLK12, KMT2D, KMT5C, LCN1, LDB1, LDB3, LHPP, LHX6, LMOD1, LSMEM2, LYNX1, MAF, MAP1A, MAPRE2, MARK2, MAZ, MDGA1, MEOX1, MGAT5, MID1IP1, MIER2, MIF, MKNK2, MNT, MRPS28, MS4A15, MSRB1, MTMR14, MTSS2, MUC5B, MUCL3, MVB12B, MYL9, NACC1, NALF2, NCDN, NDFIP1, NECTIN1, NEUROG3, NF2, NFIC, NGFR, NKAIN1, NME4, NOVA2, NPTXR, NTRK2, NTSR1, NUMBL, NXNL1, NXPH3, OGDH, OLFM2, ONECUT3, OTUD5, OXT, P2RX2, PABPN1, PARM1, PAX5, PCDH1, PCDHGA1, PCDHGA10, PCDHGA11, PCDHGA12, PCDHGA2, PCDHGA3, PCDHGA4, PCDHGA5, PCDHGA6, PCDHGA7, PCDHGA8, PCDHGA9, PCDHGB1, PCDHGB2, PCDHGB3, PCDHGB4, PCDHGB6, PCDHGB7, PCDHGC3, PCDHGC4, PCDHGC5, PCP4L1, PGAP2, PIERCE1, PLA2G2F, PLP2, PPP1R9B, PRAF2, PRIMA1, PRKACA, PRKCG, PRPS1, PSD, RAB3IL1, RAC2, RANBP3, RASL10B, RAVER1, RFFL, RHOJ, RHOXF2B, RSPO4, RTN4R, RUSF1, S100A1, S100A7A, SCAMP4, SCRT1, SECTM1, SEPTIN9, SETD1B, SFTPA1, SFTPA2, SFTPB, SH3GLB2, SHB, SIRT6, SIX3, SLC25A22, SLC25A23, SLC27A5, SLC46A1, SLC7A8, SLC8A2, SMDT1, SNAI1, SOD3, SORBS3, SOX12, SPATA33, SPRY4, SSBP3, ST8SIA2, STX1B, SUMO3, SYNGAP1, SYNJ2BP, SYP, TBC1D10B, TBX6, TEX35, TFAP4, TFE3, THRA, TIFAB, TIMM13, TMEM150A, TMEM61, TMEM63B, TMEM92, TNFRSF13C, TNNI1, TNS4, TOR2A, TOR4A, TPBGL, TPM2, TRIM3, TSPAN11, TSPAN9, TTBK1, TTC9, TTLL12, TTYH3, TWIST2, TXLNA, UBALD1, UNC5B, VAC14, VAMP2, VAMP5, VSX2, WDR45, WDTC1, WIPF3, WNT7B, XKR7, ZBED3, ZBTB7A, ZC3H7B, ZFHX2, ZFP36L1, ZFR2, ZNF362, ZNF415, ZNF584, ZNF609
Column: 18_2023_5088_MOESM2_ESM.xlsx-Sheet1-Supplementary_table_1_miR-608_predicted_targets_in_human

Genes (194): AAK1, ACRBP, ADAMTSL4, ADGRL1, ADISSP, AMOTL1, ANKRD52, ANTXR1, AP1B1, APC2, APLNR, ARHGEF1, ARK2C, ASIC1, ATP1B2, ATP2B2, ATRN, ATXN7L3, BACE1, BCL2L13, BEGAIN, BHLHE41, BMF, C1QL2, C1orf21, CABP1, CD74, CDC42BPG, CDC42EP1, CELF2, CELSR1, CHD3, CLCN6, CLDN1, CLIP3, CNIH2, CTDSPL, CTSA, DAGLA, DDA1, DISC1, DLG3, DMTN, DNAJB5, DNAJC8, DYM, EEF1A1, ELFN2, ELL, ENG, EPHA8, FAF2, FAIM2, FAM131B, FAM78A, FBXO46, FBXW7, FIBP, FMNL3, FOXO4, FOXP4, FZD8, GANAB, GIGYF1, GIT1, GNAO1, HCN2, HEYL, HOXC13, IGFBP5, IL16, IRAK2, IRF8, KCNC4, KRT3, KRT71, LASP1, LENG8, LGI3, LHFPL4, LIMD2, LMX1B, LPCAT3, LRP1, LRP4, MAP3K12, MAPT, MAZ, MDGA1, MEF2D, MEOX1, MRGPRF, NACC1, NCAN, NECTIN1, NEXMIF, NFIA, NFIX, NLGN2, NOVA2, NPAS4, NPTXR, NUMBL, PADI2, PCDHGA1, PCDHGA10, PCDHGA11, PCDHGA12, PCDHGA2, PCDHGA3, PCDHGA4, PCDHGA5, PCDHGA6, PCDHGA7, PCDHGA8, PCDHGA9, PCDHGB1, PCDHGB2, PCDHGB3, PCDHGB4, PCDHGB5, PCDHGB6, PCDHGB7, PCDHGC3, PCDHGC4, PCDHGC5, PDE1B, PEDS1, PHB1, PHF21A, PHYHIP, PLD3, PLEKHA6, PNKD, PPP1R16B, PPP1R9B, PRELP, PTGIR, PTK2B, PTPN11, QTMAN, RABL3, RAI1, RASL10B, RFX1, RHO, RNASEH2C, RNF144A, RNF44, RTN4R, SAP30BP, SCN2B, SEMA4G, SEPTIN6, SERF2, SHANK3, SHB, SIX3, SLC13A3, SLC27A4, SLC32A1, SLC6A8, SMARCC2, SMARCD1, SOX12, SOX7, SPRY4, SPSB1, SPTBN4, SRF, SSBP3, STK35, STX16, SYP, SYT9, TCTA, THSD7B, TMBIM6, TMEM130, TMEM151A, TOM1L2, TP53INP2, TRAPPC14, UBE2W, VAT1, VWA3A, WDR82, WFIKKN2, WNT4, YPEL4, ZKSCAN8, ZNF362, ZNF385A, ZNF592
Column: 18_2023_5088_MOESM3_ESM.xlsx-Sheet1-Supplementary_table_2_miR-608_predicted_targets_in_mouse

Genes (88): APEX1, CKAP4, DDX17, DDX5, DHX9, DPM1, EEF2, FAF2, FAU, HACD3, HSD17B12, HUWE1, ILF2, ILF3, IPO4, IPO5, IPO7, KPNA2, KPNB1, MAGED2, MRPS22, MRPS34, NAP1L1, NAP1L4, NPM3, PA2G4, QPCTL, RACK1, RPL10A, RPL11, RPL12, RPL13, RPL14, RPL15, RPL18, RPL23A, RPL24, RPL27, RPL27A, RPL28, RPL3, RPL30, RPL35, RPL35A, RPL4, RPL6, RPL7, RPL7A, RPL8, RPLP2, RPS11, RPS12, RPS13, RPS14, RPS16, RPS17, RPS18, RPS19, RPS2, RPS20, RPS23, RPS25, RPS27, RPS3, RPS3A, RPS4X, RPS5, RPS6, RPS7, RPS8, RPS9, RPSA, RTCB, SEC61A1, SLC1A3, SLC25A1, SLC25A11, SLC25A17, SLC25A3, SLC25A4, SLC25A5, SLC25A6, SSR1, TECR, TIMM50, UBE2O, UQCRH, XRCC5
Column: 18_2023_5088_MOESM4_ESM.xlsx-Sheet1-Gene_names

Genes (106): CPT1A, DDX17, DHCR7, DHX9, DPM1, EEF2, EIF3D, EIF3L, FAU, FNTA, HACD3, HADHA, HSD17B12, HUWE1, ILF3, IPO4, IPO5, IPO7, KPNA2, KPNA4, KPNB1, LRRC47, LRRC59, LTV1, MCM4, MTHFD1, NAP1L1, NAP1L4, NPM1, NPM3, NUCLEOLIN, PA2G4, PABPC4, QPCTL, RACK1, RPL10A, RPL11, RPL12, RPL13, RPL14, RPL15, RPL18, RPL18A, RPL19, RPL21, RPL22L1, RPL23, RPL23A, RPL24, RPL27, RPL27A, RPL28, RPL3, RPL30, RPL31, RPL32, RPL34, RPL35, RPL4, RPL5, RPL6, RPL7, RPL7A, RPL8, RPL9, RPLP2, RPS11, RPS12, RPS13, RPS14, RPS15A, RPS16, RPS17, RPS18, RPS19, RPS2, RPS20, RPS21, RPS23, RPS25, RPS27, RPS29, RPS3, RPS3A, RPS4X, RPS5, RPS6, RPS7, RPS8, RPS9, RPSA, SF3B3, SIRT1, SLC16A1, SLC25A1, SLC25A17, SLC25A3, SLC25A6, SND1, SRP14, TECR, TMEM33, TRIM26, UBE2O, XRCC6, ZC3H15
Column: 18_2023_5088_MOESM5_ESM.xlsx-Sheet1-Gene_names

Paper: PMC10805976
